Paper: PMC12774746
Source: Rummagene, which extracts columns of genes from supplementary tables. Genes are given as human symbols even where the study used another organism, and not in the table's order.

Column: mmc1.pdf-0-Genes
Genes (12): GALT, SLC2A2, ATP7B, SLC4A4, CUBN, CTNS, FAH, TYMP, OCRL, ALDOB, SLC7A7, LRP2
